Paper: PMC6708815
Source: Rummagene, which extracts columns of genes from supplementary tables. Genes are given as human symbols even where the study used another organism, and not in the table's order.

Column: medi-98-e16437-s001.docx-3-co-expressed_protein-coding_genes
Caption: Supplemental Digital Content
Genes (49): PAPSS2, KCNJ8, MTCL3, MYOZ1, TBX2, PALD1, CACNA1D, ROBO2, KIT, MCEMP1, EFCC1, FNDC1, NREP, KRT10, SRD5A3, METTL26, ENTPD7, LMTK1, INMT, STEAP3, BMP5, SLC11A1, CDH24, DSP, IL18R1, OTULINL, PLOD2, GPR180, ENTREP1, RANBP3L, ATOH8, NPAS2, RBMS2, ADAM12, BPHL, ALG1, ARL4C, MMP7, KIR2DL5A, GPRC5A, NEDD9, POGLUT2, FAP, MPG, CELF2, FCRL6, TBX4, HCN3, MARCO
